Paper: PMC11390629
Gene lists read by software from the paper's tables and supplementary files (Rummagene). Names were converted to human gene symbols, whatever the organism studied; row order is not kept.

Column: mmc1.pdf-0-ABCB1
Genes (30): ADGRB3 ALDH2 ARID1B ATR BCL3 BRD4 CBLB CDK10 CDKN2A CHEK2 CUX1 DDR2 DTL EPHA2 ERCC2 ETV6 FANCD2 FBXW7 FLT1 FRG1 GNAS GSTP1 HNF1A IFNB1 IKZF1 JAK1 KIF1B KRAS LZTR1 MAPK3

Column: mmc1.pdf-0-ABCC2
Genes (30): ALK ARID2 ATRX BAK1 BCR BRIP1 CCND1 CDK12 CDKN2B CREBBP CXCL8 DENND1A DUSP2 EPHA3 ERCC3 EWSR1 FANCE FGF19 FLT3 GATA1 GREB1 GSTT1 HNF1B IFNE IL13 JAK2 KIT LHCGR MALT1 MAX

Column: mmc1.pdf-0-ABL1
Genes (30): AMER1 ARID5B AURKA BAP1 BIRC3 BTG2 CCNE1 CDK4 CDKN2C CRKL CXCR4 DHFR EGFR EPHA5 ERCC4 EXT1 FANCF FGFR1 FLT4 GATA2 GREM1 HDAC1 HOXB13 IFNG IL1A JAK3 KITLG LIG3 MAP2K1 MC1R

Column: mmc1.pdf-0-ADH1B
Genes (31): APC ASCL4 AURKB BARD1 BLM BTK CD274 CDK6 CEBPA CSF1R CYLD CYP2D6 DICER1 EIF1AX ERBB2 ERCC5 EXT2 FANCG FGFR2 FOXA1 GATA3 GRIN2A HDAC2 HRAS IFNGR1 IL7R JARID2 KLLN LIG4 MAP2K2 MCL1

Column: mmc1.pdf-0-AIP
Genes (30): APEX1 ASXL1 AXIN2 BAX BMPR1A BUB1B CD74 CDK8 CEP57 CTCF CYP19A1 DLL3 EML4 ERBIN ESR1 EZH2 FANCI FGFR3 FOXL2 GATA4 GRM3 HDAC9 HSPB1 IFNGR2 INPP4B JUN KMT2A LIN28B MAP2K4 MDM2

Column: mmc1.pdf-0-AKT1
Genes (30): AR ATF1 AXL BCL2 BRAF CDA CDKN1A CHD4 CTLA4 CYP2A13 CYP3A5 DNMT3A EP300 ERBB3 ETV1 EZR FANCL FGFR4 FOXO1 GATA6 GRM8 HGF IDH1 IGF1R IRF1 KDM5A KMT2B LMO1 MAP3K1 MDM4

Column: mmc1.pdf-0-AKT2
Genes (31): ARAF ATIC B2M BCL2L1 BRCA1 CASP8 CDC73 CDKN1B CHD8 CTNNB1 CYP2A6 CYSLTR2 DOT1L EPAS1 ERBB4 ETV4 FANCA FANCM FH FOXO3 GNA11 GSTM1 HLA-A IDH2 IGF2 IRF2 KDR KMT2C LRP1B MAP3K4 MECOM

Column: mmc1.pdf-0-AKT3
Genes (31): ARID1A ATM BAD BCL2L11 BRCA2 CBL CDH1 CDKN1C CHEK1 CUL3 CYP2A7 DAXX DPYD EPCAM ERCC1 ETV5 FANCC FAT1 FLCN FOXP1 GNAQ GSTM4 HMOX1 IFNA6 IKBKE ITGB6 KEAP1 KMT2D LYN MAPK1 MED12

Column: mmc1.pdf-0-TET2
Genes (31): CCN6 TFG THADA TMEM127 TMEM167A TMPRSS2 TNF TNFAIP3 TNFRSF11A TNFRSF14 TNFRSF19 TNFRSF1B TNFSF11 TOP1 TOP2A TP53 TP63 TPMT TSC1 TSC2 TSHR TTF1 TUBB3 TYMS U2AF1 UGT1A1 UNG VAMP2 VEGFA VHL WAS

Column: mmc1.pdf-1-MEF2B
Genes (21): MLLT1 MTAP MYCL NF1 NOTCH1 NTHL1 PALLD PDCD1LG2 PIK3CD PMS1 PPARD PRKAR1A PTK2 RAD51B RASGEF1A RHOA SBDS SETBP1 SMAD3 SOX2 STAT1

Column: mmc1.pdf-1-MEN1
Genes (21): MLLT3 MTHFR MYCN NF2 NOTCH2 NTRK1 PDE11A PIK3R1 PMS2 PPM1D PRKCB PRKN PTPN11 RAD51C RB1 RICTOR SDC4 SETD2 SMAD4 SPOP STAT3

Column: mmc1.pdf-1-MET
Genes (21): AFDN MTOR MYD88 NFE2L2 NOTCH3 NTRK2 PARP1 PDGFRA PIK3R2 PNKP PPP2R1A PRKDC PTPN13 RAD51D RCC1 RNF43 SDHA SF3B1 SMAD7 SPRED1 STK11

Column: mmc1.pdf-1-MGMT
Genes (21): MMP1 MTRR MYH9 NFKB1 NPM1 NTRK3 PARP2 PDGFRB PKHD1 POLD1 PPP2R2A PRKCI QKI RAD54L RECQL4 ROS1 SDHB SGK1 SMARCA4 SPRY4 STMN1

Column: mmc1.pdf-1-MIF
Genes (21): MPL MUC5B NAT1 NFKBIA NQO1 NUTM1 PAX5 PGR PLAG1 POLD3 PRDM1 PRSS1 RAC1 RAD9A RELA RPTOR SDHC SKP2 SMARCB1 SRC SUFU

Column: mmc1.pdf-1-MITF
Genes (21): MRE11 MUTYH NBN NKX2-1 NRAS PAK2 PBRM1 PHOX2B PLCB4 POLE PREX2 PRSS3 RAC3 RAF1 RELN RRM1 SDHD SLC34A2 SMO SRSF2 SUMO1

Column: mmc1.pdf-1-MLH1
Genes (20): MSH2 MYBL1 NCOR1 NOS2 NRG1 PAK3 PDK1 PIK3C3 PLK1 POLH PRF1 PTCH1 RAD50 RARA RET RUNX1 SLC3A2 SOCS1 SRY TACC3

Column: mmc1.pdf-1-MLH3
Genes (21): MSH6 MYC NEIL1 NOS3 NSD1 PALB2 PDCD1 PIK3CA PMAIP1 POT1 PRKACA PTEN RAD51 RARG RHBDF2 RUNX1T1 SERPINE1 SMAD2 SOS1 STAG2 TAP1

Column: mmc1.pdf-1-WRN
Genes (19): TAP2 TBK1 TEK TEKT4 TERT TGFB1 TGFBR2 WT1 XPA XPC XRCC1 XRCC2 XRCC3 XRCC4 XRCC5 YAP1 ZNF2 ZNF217 ZNF703
